Paper: PMC5865876
Source: Rummagene, which extracts columns of genes from supplementary tables. Genes are given as human symbols even where the study used another organism, and not in the table's order.

Column: mmr-16-05-7450.nxml--Gene_symbol
Caption: biological networks. With a threshold degree ≥3, a total of 43 genes were selected (**Table II**)  DEGs with degree ≥3CKBKITAK4POLR2IAPLNRRM1CSF2ENO2NUP98TLR4NESCD2BP2PPP3CACOPS6FSTEP300BBS10MAP1BHNRNPA3PDE4DSOD2PRKDCTFDP2GPX1PTGESACO1RANCOL5A3USF1SOX9PDE2ACHMP2AAK8DHX9LEPTP53YWHAEMCM4PFKPLMNACCT3BMP2DYRK1A
Genes (43): ACO1, YWHAE, COPS6, PRKDC, CKB, GPX1, NUP98, TLR4, RRM1, MCM4, BMP2, DYRK1A, COL5A3, RAN, SOX9, AK8, PFKP, APLN, EP300, TFDP2, FST, ENO2, SOD2, CHMP2A, PTGES, LMNA, DHX9, HNRNPA3, AK4, KIT, TP53, PPP3CA, CD2BP2, PDE4D, CSF2, PDE2A, USF1, BBS10, NES, POLR2I, MAP1B, LEP, CCT3
